Paper: PMC10778230
Source: Rummagene, which extracts columns of genes from supplementary tables. Genes are given as human symbols even where the study used another organism, and not in the table's order.

Column: ijn-19-155.nxml--Gene_Name
Caption: connectivity. Other proteins with notable connectivity included ATP5F1B, VDAC1, and MRPS7 (ATP5F1B-MRPS7: same degree). **Table 1**  Topological Information of the 25 Differentially Expressed Proteins with the Highest Connectivity DegreeCYCSOXA1LSOD2HSPD1ATP5F1ATOMM40ALBMRPL3MRPL2MRPL17ATP5F1BVDAC1MRPS7APOEHSPA9FN1MRPL20EGFRPLGRPS27AMRPL32APOBMRPL58KNG1CCND1
Genes (25): RPS27A, TOMM40, KNG1, ATP5F1B, MRPL2, MRPL3, PLG, APOE, VDAC1, ATP5F1A, CYCS, HSPD1, MRPS7, APOB, MRPL32, ALB, MRPL58, CCND1, SOD2, EGFR, OXA1L, FN1, MRPL17, MRPL20, HSPA9
